Gene lists read by software from the paper's tables and supplementary files (Rummagene). Names were converted to human gene symbols, whatever the organism studied; row order is not kept.

Genes (15): CD244, LY9, SLAMF8, FCRL5, TNFRSF17, CD84, CD48, ICAM1, SLAMF6, ITGB1, SLAMF1, SLAMF7, CD47, CD40, BST2
Column: v1.xml-Table_2-Antigen

Paper: PMC8940539
